Gene lists read by software from the paper's tables and supplementary files (Rummagene). Names were converted to human gene symbols, whatever the organism studied; row order is not kept.

Genes (1120): AARS1 AASDHPPT ABCA8 ABCB6 ABCB7 ABCC5 ABHD4 ABHD6 ABRAXAS1 ABRAXAS2 ABTB1 ACOT1 ACSL3 ACTB ACTG1 ACTN1 ACTR10 ADA ADAP2 ADAT1 ADCK2 ADGRB2 ADGRE2 ADGRG6 ADM ADORA2B ADRB2 AEN AFG2B AGO2 AJAP1 AKAP8 AKIP1 AKIRIN2 AKR1C3 AKTIP ALG13 AMACR AMOTL2 AMZ2 ANGPTL4 ANKH ANKRD13A ANKRD13C ANO8 ANTXR2 ANXA1 ANXA10 ANXA2 AP3M2 AP5S1 ARC AREG ARHGAP10 ARHGAP12 ARHGAP18 ARHGEF17 ARHGEF18 ARHGEF19 ARHGEF2 ARHGEF4 ARID3B ARID5B ARL16 ARL2BP ARL5B ARMC1 ARNT2 ARPC5L ARV1 ASB13 ASB6 ASH2L ASPH ASPM ASTE1 ASXL1 ASZ1 ATG16L2 ATG4C ATP13A3 ATP1B1 ATP6V1E2 ATXN1 AXL B3GNT5 BAG3 BASP1 BBS10 BBS2 BCAR3 BCL10 BCL7B BCL9L BCR BET1 BEX3 BHLHE40 BIRC2 BIRC3 BIRC5 BIVM BLOC1S5 BMP6 BNC2 BOLA1 BRCA1 BRD3 BRMS1L BTBD10 BTBD3 BTG3 BZW1 C11orf24 C12orf75 C12orf76 C14orf93 C1QTNF6 C1RL C22orf39 C2orf15 C2orf68 C7orf25 CACNG6 CAP1 CAPN2 CAPRIN2 CARD19 CASP4 CASP6 CAV1 CAVIN1 CAVIN3 CBL CBR4 CBX4 CBY1 CCDC107 CCDC117 CCDC14 CCDC25 CCDC85B CCDC85C CCDC9B CCHCR1 CCM2 CCN1 CCNA1 CCNB2 CCND1 CCNG1 CCNYL1 CD24 CD44 CD55 CD9 CDC23 CDC37 CDC42EP4 CDCA7L CDH15 CDK17 CDK19 CDK2AP2 CDK6 CDKN1A CDKN1C CDKN2B CEBPD CENPF CEP135 CEP162 CFAP263 CFLAR CGA CGRRF1 CHAF1B CHCHD4 CHKA CHMP2B CHORDC1 CHST11 CHTOP CIAO2A CIB1 CITED1 CITED2 CITED4 CLCF1 CLDN1 CLMP CLOCK CLTCL1 CNIH1 CNN2 CNN3 COA5 COBLL1 COG2 COL16A1 COMTD1 COPS4 COQ10A COQ2 COQ5 COQ8A COQ9 CORO1C COTL1 COX15 COX7A2L CPSF3 CPT2 CRB1 CRBN CREB3L4 CREM CRTC2 CRY1 CSGALNACT2 CSKMT CSNK1E CSRNP1 CSRNP2 CSTF2 CT83 CTDSPL CXADR CXCL1 CXCL2 CXCL3 CXCL8 CXCR4 CXorf38 CYB561A3 CYB5D2 CYP20A1 CYP24A1 CYP26B1 CYREN CYSRT1 CZIB DAPK2 DAW1 DCBLD2 DCPS DDB2 DDIT3 DDIT4 DDIT4L DDX21 DDX23 DDX47 DDX5 DDX50 DDX59 DEMA1 DEPDC1 DHRS3 DHX30 DHX32 DIAPH1 DIS3L DLGAP4 DLGAP5 DLX2 DMAP1 DNAAF10 DNAJB9 DNAJC18 DNAJC19 DNAJC3 DNAJC5 DNAL4 DNMBP DOK7 DOLK DPH2 DPH3 DPH5 DRAM1 DRAP1 DSN1 DTD2 DUSP1 DUSP14 DUSP3 DUSP4 DUSP5 DUSP6 DYNC2I1 DYNC2I2 E4F1 ECHDC3 EDEM1 EDRF1 EED EEF2K EEIG2 EFCAB7 EFHD2 EFNA1 EFNA4 EFNB2 EFR3B EGR1 EHD4 EIF4A2 EIF4E EIF5A2 ELF3 ELFN2 ELL2 ELOVL1 ELOVL6 EMP1 ENC1 ENO3 ENTPD7 EOLA2 EPAS1 EPGN EPHA2 EPHX4 EPN2 ERAL1 ERCC1 EREG ERICH1 ERRFI1 ETF1 ETNPPL ETS1 ETV4 ETV5 EXO5 EXT1 EXTL2 EZR F3 F8A1 FAIM FAM107B FAM111A FAM135A FAM149A FAM241A FAM3C FAM89B FANCC FANCG FANCL FAS FASTK FAT1 FBXL15 FBXO4 FBXO43 FCHO1 FER FERMT1 FERMT2 FEZ2 FGF2 FGFBP1 FGFRL1 FHL2 FHOD1 FHOD3 FICD FJX1 FLNC FLVCR1 FLYWCH2 FNDC3A FOS FOSB FOSL1 FOXA1 FOXD1 FOXN2 FSCN1 FST FSTL3 GABPB1 GADD45A GADD45B GADD45GIP1 GALM GALNT18 GALNT2 GAREM1 GAS1 GATD3 GBF1 GBP3 GCAT GDE1 GEM GEMIN6 GFPT2 GJB3 GKN1 GKN2 GLIPR1 GLOD4 GLRB GLRX GLS GLT8D1 GNG12 GNL1 GOLGA5 GPKOW GPR137B GPR161 GPR37 GPR87 GPRC5A GRAMD1B GRAMD2B GRPEL1 GSK3B GSKIP H1-10 H4C15 H4C3 HARS2 HAUS4 HBEGF HBP1 HDAC4 HDHD2 HEATR5A HENMT1 HES6 HEXD HIF1A HMBS HMGA2 HMGCL HNRNPDL HOXA11 HOXA5 HOXB13 HPCAL1 HRCT1 HRH1 HS1BP3 HSPA14 HSPA2 HSPA5 HSPB3 HSPH1 HYAL3 ID1 ID3 IDI1 IER2 IER3 IER5 IFNGR1 IFRD1 IFT70A IFT74 IFT81 IGBP1 IGFBP1 IGFBP4 IGSF8 IL10RB IL11 IL23A IL27RA IL4R INAVA ING2 INPP1 INPP4B INSIG2 IPO13 IRF2BP2 ISG20 ITGA1 ITGA2 ITGA5 ITGA6 ITPR3 ITPRIP IVNS1ABP JAG1 JDP2 JMJD1C JUNB KBTBD2 KCNC4 KCNG3 KCNIP3 KCNK1 KCNN4 KCTD13 KCTD5 KIF11 KIF15 KIF20A KIFBP KIFC3 KIZ KLF2 KLF5 KLF6 KLF9 KLHDC2 KLHDC3 KLHL21 KLHL22 KLHL24 KLHL27 KLHL3 KLHL7 KLHL8 KLHL9 KPNA4 KRCC1 KRR1 KRT15 KRT17 KRT18 KRT8 LAMA4 LAMC1 LANCL1 LARS2 LDLR LIAS LIF LIG1 LIPT2 LMO4 LONRF3 LRIG1 LRRC20 LRRC8B LRRC8C LRRC8D LRRFIP2 LSM10 LSM8 LY6K LYAR LYPD3 LYRM7 LYRM9 MAD2L2 MALL MAMLD1 MANF MAP1LC3B MAP2K3 MAP2K6 MAPK6 MARVELD1 MAT2A MAU2 MBIP MBOAT2 MBP MCCC1 MCL1 MCM2 MCM5 MCRIP2 MCTP2 MED10 MED20 MED4 MEGF9 MFHAS1 MGLL MGRN1 MID1 MIDEAS MIDN MIEF2 MIMS1 MIMS2 MLH1 MLKL MN1 MNS1 MORC3 MORF4L1 MOSMO MOSPD1 MPLKIP MPRIP MPZL2 MRGBP MRPL1 MRPL15 MRPL46 MRPS11 MRPS16 MRPS23 MRPS26 MRPS31 MSRB2 MT1A MT1B MT1E MT1F MT1G MT1H MT1X MT2A MTAP MTARC1 MTHFD2L MTIF2 MTRES1 MUC13 MUTYH MYADM MYEOV MYH9 MYO9B NABP1 NADK2 NAMPT NDRG1 NEDD4L NEK2 NET1 NFE2L2 NFIL3 NFKBIA NFU1 NHERF1 NICN1 NINJ1 NIP7 NKX2-5 NLRX1 NMNAT3 NMT1 NOXA1 NPC1 NR4A1 NR4A2 NREP NRIP1 NSMCE4A NT5DC1 NT5DC3 NT5E NTN4 NUAK2 NUCKS1 NUDT12 NUDT18 NUP205 NUP50 NUSAP1 NVL OAF OARD1 OAS1 ODC1 OIP5 OLR1 OMA1 ORAI1 OSCP1 OSGEPL1 OSMR OTUD1 OXLD1 P2RY6 P3H2 PAAF1 PACSIN3 PAIP1 PAN2 PANX1 PAQR5 PARP2 PARP4 PCDH1 PCM1 PCMTD2 PDCD4 PDE8B PDIK1L PDK4 PDLIM3 PDLIM5 PDLIM7 PDP1 PDXK PDZD8 PEA15 PELO PEX11B PEX2 PFDN2 PFKP PHF10 PHF21B PHIP PHLDA1 PHLDA2 PHLDB1 PHLDB3 PHOSPHO2 PHTF1 PI4K2B PICALM PID1 PIGC PIGH PIGQ PIGV PIGY PIK3C2B PIR PITHD1 PITPNC1 PKIA PKP2 PLAA PLAGL2 PLAUR PLCD3 PLCL2 PLD1 PLEK2 PLEKHA1 PLEKHB2 PLIN2 PLIN3 PLPP3 PLPP6 PLPP7 PLSCR4 PMAIP1 PMEPA1 PMP22 PMS1 PNMA1 PNPLA8 POGLUT3 POLD3 POLI POLR1G POLR3GL POMT2 POP7 POTEF PPARG PPAT PPCS PPEF1 PPL PPP1R13L PPP1R15A PPP1R18 PPP1R3E PPP2CB PPP4R1 PPRC1 PPTC7 PRICKLE1 PRIM1 PRIMPOL PRKD3 PRMT6 PRMT7 PRNP PROSER2 PRSS23 PSKH1 PSMD10 PSMD11 PSMD3 PSMD4 PSMD7 PSMG2 PTEN PTGER4 PTGS2 PTRH2 PTS PXN PYCR3 R3HDM2 RAB17 RAB20 RAB21 RAB26 RAB29 RAB31 RAB32 RABEPK RABGEF1 RAD21 RAF1 RAMAC RAP1B RARB RASD1 RASGEF1A RASGRP3 RASL11A RASSF1 RASSF8 RBM18 RBM5 RCCD1 RDH10 RDH11 RDH13 RDH14 RDX REEP3 REEP5 RFK RGS17 RGS2 RHEBL1 RHOBTB2 RHOC RHOF RHOU RHOV RICTOR RIOK3 RIPK4 RMI1 RMI2 RND3 RNF126 RNF141 RNF20 RNF24 RO60 ROR2 RPF2 RPP25L RPS6KA3 RPS6KA4 RRAS2 RRM2 RRP9 RRS1 RTL10 RTN4IP1 RUNDC3B RWDD3 RYBP S100A11 S100A16 S100A2 S100P SAC3D1 SACK1A SACM1L SALL2 SALL4 SAMD11 SAMD4A SAPCD1 SAT1 SBNO1 SCARA3 SCCPDH SCML1 SDC4 SDCBP SECTM1 SELENOK SELENOP SELENOS SEMA3B SEMA4B SEPTIN10 SERINC2 SERPINB1 SERPINB5 SERPINB8 SERPINE2 SERTAD1 SERTAD2 SESN1 SETDB2 SFN SGMS2 SGPP1 SH2B3 SH2D3A SH3BGRL3 SH3BP4 SH3D19 SH3TC1 SHANK2 SHB SHLD2 SKP2 SLC11A2 SLC19A2 SLC1A5 SLC20A1 SLC22A4 SLC25A12 SLC25A22 SLC25A24 SLC25A37 SLC2A1 SLC30A1 SLC35A1 SLC35A5 SLC35F2 SLC38A1 SLC43A3 SLC4A7 SLC52A2 SLC75A1 SLC7A6OS SLC9B2 SLCO1B3 SLCO4A1 SLF1 SLK SMARCE1 SMC2 SMG5 SMIM14 SMIM19 SMIM3 SMOX SMTN SNCA SNRNP35 SNX17 SNX2 SNX8 SOCS2 SOCS3 SOD2 SOWAHC SP5 SPAG9 SPATA7 SPATS2L SPHK1 SPINK1 SPINK5 SPINK6 SPRED2 SPSB1 SPSB3 SPTAN1 SPTSSA SQOR ST3GAL1 STAMBPL1 STARD4 STAT2 STAU2 STC1 STC2 STK17A STMN3 STOX2 STRADB STX11 STX16 SUGP1 SYNC TACO1 TAF1A TAF1B TAF9B TAGLN TAMM41 TBC1D2 TBC1D9 TBX1 TDRD3 TEFM TEX14 TFB2M TFRC TGDS TGFA TGFBR3 TGIF1 THAP11 TIGD2 TIMM21 TINAGL1 TIPARP TJP3 TLCD1 TLR3 TMBIM1 TMED7-TICAM2 TMEM101 TMEM106B TMEM107 TMEM129 TMEM138 TMEM139 TMEM158 TMEM177 TMEM187 TMEM254 TMEM37 TMEM41B TMEM42 TMEM94 TMT1A TNFAIP3 TNFRSF10A TNFRSF10D TNFRSF12A TNFRSF1A TNFRSF21 TNFRSF25 TNFSF10 TNIP2 TNNC1 TNS3 TOR1B TOR4A TP53INP1 TPBG TPM4 TPRG1L TRADD TRIB1 TRIM25 TRIM45 TRIM68 TRIM8 TRMT1 TRMT1L TRMT6 TRUB2 TSC22D3 TSNAX TSPAN9 TTC32 TUBB2A TUBB3 TUBB4B TUBGCP5 TWIST1 TXNIP UAP1 UBASH3B UBE2F UBE2H UBE2S UBIAD1 UBR1 UCK2 UFL1 UGDH ULBP2 ULK1 UNK UNKL UPP1 UQCRC2 UROS USP3 USP38 VEGFC VGF VIP VIPR2 VKORC1L1 VMP1 VPS33B VPS37B VTI1A WARS1 WASHC3 WBP1 WDFY2 WDR1 WDR44 WDR70 WIZ WNK1 XPA XPC XRCC1 YOD1 YRDC ZBED3 ZBED5 ZBED8 ZFAND2A ZFAND6 ZFP36 ZMIZ1 ZMYM1 ZNF337 ZNF33A ZNF33B ZNF394 ZNF451 ZNF503 ZNF573 ZNF594 ZNF668 ZSCAN31 ZXDB ZYG11B
Column: 1471-2164-12-326-S7.XLS-Quick_View-Gene_symbol
Caption: RankProd analysis to integrate microarray and DGE data (Figure 3B; Additional files 6 and **7**)  Additional file 7Table S6. Table of 1164 genes found significant by RankProd analysis of microarrays and tag ultrasequencing (provided as excel file)  Click here for file

Paper: PMC3141672
